Paper: PMC11045210
Source: Rummagene, which extracts columns of genes from supplementary tables. Genes are given as human symbols even where the study used another organism, and not in the table's order.

Column: tjb-47-06-349.nxml-Table_3-n_50
Genes (10): AGER CA4 CD177 CLEC4M GP9 GUCA2B SFTPA1 SFTPC SLC30A10 TNXB

Column: tjb-47-06-349.nxml-Table_3-n_100
Genes (23): ADH1B AGER ANKRD1 AQP4 CA4 CD177 CHGA CLCA4 CLIC5 FHL5 GGTLC1 GP9 HBE1 OGN PRG4 SFTPA1 SFTPA2 SLC30A10 TNNC1 TNXB UGT2B17 VEGFD ZBTB16

Column: tjb-47-06-349.nxml-Table_3-n_200
Genes (19): ALPI AQP4 CD177 CHP2 CLCA4 CLIC5 GGTLC1 GPIHBP1 MARCO SFRP5 SFTPA1 SFTPA2 SLC30A10 TCF21 TNNC1 TNXB UGT2B17 VEGFD ZBTB16

Column: tjb-47-06-349.nxml-Table_3-n_300
Genes (25): ABCA3 ADH1B ALPI AQP4 ASPA CA4 CD177 CHGA CHP2 CLCA4 CLIC5 COL4A3 FHL5 GALR1 GP9 GPIHBP1 MARCO SFTPA1 SFTPC SLC30A10 TNNC1 TNXB UGT2B17 VEGFD ZBTB16

Column: tjb-47-06-349.nxml-Table_3-n_400
Genes (23): ABCA3 ADAMDEC1 AGTR2 ASPA C7 CA4 CHP2 CLCA4 CLIC5 COL4A3 CPB2 DLC1 GGTLC2 GPIHBP1 HBE1 LRRK2 MARCO MRC1 OGN SFTPA2 SOX17 UGT2B17 ZBTB16

Column: tjb-47-06-349.nxml-Table_4-Dataset
Genes (45): ABCA3 ADAMDEC1 ADH1B AGER AGTR2 ALPI ANKRD1 AQP4 ASPA C7 CA4 CD177 CHGA CHP2 CLCA4 CLEC4M CLIC5 COL4A3 CPB2 DLC1 FHL5 GGTLC1 GGTLC2 GP9 GPIHBP1 GUCA2B HBE1 LRRK2 MARCO MRC1 OGN PRG4 SFRP5 SFTPA1 SFTPA2 SFTPB SFTPC SLC30A10 SOX17 TCF21 TNNC1 TNXB UGT2B17 VEGFD ZBTB16
